Source: Rummagene, which extracts columns of genes from supplementary tables. Genes are given as human symbols even where the study used another organism, and not in the table's order.

Genes (5): ADA, BTG3, CBLIF, EDNRA, RIT1
Column: SIM-44-0-s002.docx-0-Arm_2

Paper: PMC11983674
